Paper: PMC3516509
Source: Rummagene, which extracts columns of genes from supplementary tables. Genes are given as human symbols even where the study used another organism, and not in the table's order.

Column: pone.0050532.s003.doc-0-Gene_name
Caption: control and suicide prefrontal cortex samples from which we could identify 84 proteins (see **Table S1**)  The full list of the identified proteins by MS analysis according to spot numbers from the prefrontal cortex. Bold gene names highlighting those proteins that were found in those differently expressed protein spots that proved significant with both statistical tests.(DOC)  Click here for additional data file
Genes (82): UCHL1, HADH, SEPTIN5, CRKL, TALDO1, APOL2, ATP6V1B2, GRB2, INA, YWHAH, ATP5F1B, NDUFS1, GSTM3, PARK7, CKB, VTA1, ATP5PD, PDIA3, YWHAB, YWHAE, PSMB4, APOA1, NEFL, TUBA1C, NAXE, HSPB1, FKBP4, MAPK3, CS, PGK1, ABHD14B, GLOD4, CALB2, CAPNS1, TUBA1B, PGLS, ALDOC, BRCC3, SEPTIN3, CAPZA2, TPD52, GFAP, PHB1, ECHS1, YWHAZ, GLUL, HNRNPDL, EFHD2, SIRT2, SELENBP1, HSPA8, VDAC2, NADK2, PDHX, GOT1, IDH2, GUK1, DPYSL2, VDAC1, CTSD, IDH3A, NEFM, ACTB, ATP5F1C, PRDX6, IMPA1, CAP2, YWHAG, CBR1, TUBA1A, SYN1, GPX1, PKM, PURA, ATP6V1D, PDHA1, PGAM1, NDUFV2, UQCRC2, FH, SERPINB3, TPD52L2

Column: pone.0050532.s004.doc-0-Gene_name
Caption: 16 matched spots showed significant differences, and 20 proteins were identified from them (see **Table S2**)  The full list of the identified proteins by MS analysis according to spot numbers from the amygdala. Bold gene names highlighting those proteins that were found in those differently expressed protein spots that proved significant with both statistical tests.(DOC)  Click here for additional data file
Genes (20): TUBB3, GFAP, CKB, EFHD2, ANXA5, TUBA1A, INA, CTSD, PHB1, HSPD1, MDH1, VIM, NEFM, CA2, ACTB, ATP5F1A, GAP43, HSPA8, HSPA9, NEFL
